Paper: PMC12541963
Gene lists read by software from the paper's tables and supplementary files (Rummagene). Names were converted to human gene symbols, whatever the organism studied; row order is not kept.

Column: 12964_2025_2464_MOESM1_ESM.xls-Sheet0-Symbol
Genes (172): WASL, STX1B, NLGN2, ITSN2, GPAA1, GRIA3, STXBP3, CDH13, MAPT, CRK, GRM5, RAB5B, NAP1L4, RAP1A, SYT12, SYT15, EFNB1, AFDN, SNCG, EIF4EBP3, CNTNAP1, NAPB, GRIA2, PAFAH1B1, GUCY1B1, RRAS, PIK3R4, KALRN, YKT6, AP2A1, PRKACA, CDH1, SNCA, CLASP2, CREB1, ARPC5L, ACTR3, RELN, AP2S1, CADM1, ADCY6, AP2B1, ARPC3, SYT7, PRKACB, GRIA1, GRIN2B, UNC13A, CFL1, THBS4, ADCY2, LYN, SYT11, RAPGEF1, CDC42, GRM1, SYN3, CACNA2D1, NAPG, SYN1, RHOA, KRAS, GOSR1, RAP2B, NRXN3, RAB5A, CDH5, DLG4, ADCY9, RAB5C, FARP1, PRKCE, AP2M1, GRB2, NSF, RAC1, CNTNAP2, EPHA2, CDH11, EFNB2, CACNA2D2, GRM7, SNAP25, FGR, RRAS2, MRAS, GSK3B, LRP8, HSPA8, NRXN2, SYT3, STXBP5, NLGN3, RASGRF1, ADCY5, HRAS, EPHB4, GRM2, STXBP6, CAMK2B, VAMP3, GRM3, CTNND1, STX16, APOE, PRKAR2A, PRKAR2B, CTNNB1, NAPA, RAP2A, FYN, THBS3, NRXN1, STXBP2, NAP1L1, ITSN1, TLN1, SNCB, STX1A, CAMK2G, ADCY10, MAPK1, SYNGAP1, ARPC2, ARPC4, NLGN4Y, SYN2, MAPK3, CAMK2D, COMP, RALA, VTI1A, STXBP1, GRIN1, CPLX1, VTI1B, RALB, EPHA4, RAP1B, SYT2, MTOR, NECTIN1, THBS1, PRKAR1B, CDH6, LIMK1, GRIN2A, WASF1, AP2A2, NTRK2, DNAJC5, PRKAG1, SRC, ARHGEF7, SYT1, MAP1B, ARPC1B, LRP1, ADCY4, CACNB4, YES1, CDH2, GOSR2, CDK5, CAMK2A, EPHA5, MAPK14, ACTR2, PRKAR1A, PAK1, ITPR1, MARCKS

Column: 12964_2025_2464_MOESM2_ESM.xls-Sheet0-Symbol
Genes (81): PLXNA2, SMC3, NRP2, PRKAR2B, ITGA1, MYL6, PPP1CB, MYL9, PIP5K1C, PRKACB, PAK3, MYL2, ROCK2, MAPT, CDK5, DPYSL5, ITGAE, MYL5, ARHGEF12, CFL2, PRKAR1B, MYL6B, ITGA7, BCAN, NCAN, PRKACA, PIK3R4, MYL3, PAK2, DPYSL3, PDE4D, ITGA3, FES, GSK3B, RHOA, MAP2K4, ROCK1, CSPG5, MPRIP, GUCY1A2, ITGB2, FARP2, ITGB4, CSPG4, CRMP1, CD44, ITGB5, MYL4, ITGB8, PLXNB1, MYL7, MYL11, PLXND1, ITGB3, NRP1, ITGB1, MYL12A, PRKAR1A, DPYSL4, ITGA2, ITGA2B, MAP2K1, FYN, PPP1R12A, DPYSL2, GUCY1B1, PPP1R12B, ITGAV, ITGA6, ACAN, FARP1, PAK1, ITGA5, PLXNA1, CFL1, LIMK1, RAC1, RRAS, PRKAR2A, SEMA4D, PRKAG1

Column: 12964_2025_2464_MOESM3_ESM.xls-Sheet0-Symbol
Genes (33): HOMER1, GRIN2A, GNG5, GRIK2, GRM3, GRM7, GNB1, GRIK3, GLUL, SLC1A4, GLS, GRM2, PICK1, GRIA2, SLC1A2, SLC1A3, GRIN2B, DLG4, GNG7, SLC17A7, GRIA1, GNG3, GRID1, GRM5, GNB4, GRIN1, SLC17A6, GNG11, GNB5, GRM1, GRIA3, SLC1A1, GNB2

Column: 12964_2025_2464_MOESM4_ESM.xls-Sheet0-Symbol
Genes (65): GRM2, PRKAR1B, MAP2K1, RALA, GRIA1, RAP2A, PPP1R14A, GRM7, PRKACA, GRM3, PLCD1, HRAS, RALB, GNAQ, PPP1R7, EP300, RAPGEF3, PRKCA, PPP3R1, PRKAG1, PPP1R3D, MAPK3, CREB1, GRIA3, CAMK2B, RRAS2, GRIN2B, GNA11, KRAS, PLCB1, PRKAR2B, GRM1, ITPR3, RAP1B, GRIN1, PPP3CA, PRKCG, PPP1CA, PRKCB, ITPR1, PDIA3, CAMK2D, CAMK4, MAPK1, PRKACB, CAMK2G, PPP1CB, MRAS, GRIA2, GRM5, PPP1CC, PRKAR2A, CHP1, PPP1R12A, PRKCE, RRAS, ITPR2, GRIN2A, CAMK2A, PLCH1, PPP1R10, RAP2B, PRKAR1A, RAP1A, PPP3CB

Column: 12964_2025_2464_MOESM5_ESM.xls-Sheet0-Symbol
Genes (75): GUCY1A2, GRIA2, RYR2, GNAI1, KRAS, CACNA1D, CACNG2, PPP2R5C, RALA, PRKCG, GNAZ, IGF1R, PLA2G6, GRM1, PPP2R2C, GRID1, GRIA1, GNAO1, MAPK1, PPP2R2A, SLC39A7, PNPLA8, PLAAT4, PRKCE, PRKCA, LYN, GNAI3, GRM3, PLCH1, CACNA1A, ITPR3, PTPA, PPP2R5E, PDIA3, RRAS, RALB, RRAS2, RAP1A, PPM1L, MAPK3, GNA11, PPP2R1A, CACNA2D1, GUCY1B1, CACNA2D3, GNA13, RAP1B, PLCB1, CTH, GRM5, GRIA3, GNAQ, CACNB4, PRDX6, GRM2, ITPR1, HRAS, SMARCC2, CACNA2D2, PLCD1, ITPR2, PPP2R5D, PPP2R5A, GNA12, RAP2B, NOS3, PRKCB, GNAI2, PPP2CB, MRAS, GRM7, PPM1J, RAP2A, CACNG3, MAP2K1
